Gene lists read by software from the paper's tables and supplementary files (Rummagene). Names were converted to human gene symbols, whatever the organism studied; row order is not kept.

Genes (19): TRADD, UBE2I, XRCC1, SUMO1, SUMO2, NUDCD3, PIAS1, PTEN, TXN, XRCC6, AHR, SET, TERT, MITF, CCNT1, APEX1, AHSA1, HIPK2, SUMO3
Column: 1471-2164-8-340.nxml--Name
Caption: of the protein products of nucleus-enriched transcripts through a central ubiquitin-conjugating enzyme, UBE2I (Table **1**)  Proteins in the Interaction NetworkAHRAHSA1APEX1CCNT1G22P1HIPK2HSP90A1MITFNUDCD3PIAS1PTEN1SETSUMO1SUMO2SUMO3TERTTRADDTXNUBE2IXRCC1

Paper: PMC2048942
